Paper: PMC552959
Source: Rummagene, which extracts columns of genes from supplementary tables. Genes are given as human symbols even where the study used another organism, and not in the table's order.

Column: gki271.nxml--Gene_name
Caption: were retrieved from GenBank/EMBL/EPD. The details of these experimentally verified promoters are available in **Table 2**  List of experimentally verified promoters on human chromosome 22COMTBCRMMP11GGT1EWSR1LIFOSMTCN2LIMK2TIMP3HMOX1MBPVALBIL2RBH1F0PLA2G6PDGFBADSLSREBF2ACR
Genes (20): ACR, ADSL, BCR, COMT, EWSR1, GGT1, H1-0, HMOX1, IL2RB, LIF, LIMK2, MB, MMP11, OSM, PDGFB, PLA2G6, PVALB, SREBF2, TCN2, TIMP3
